Gene lists read by software from the paper's tables and supplementary files (Rummagene). Names were converted to human gene symbols, whatever the organism studied; row order is not kept.

Genes (5): BIRC5, INCENP, CDCA8, AURKB, YES1
Column: 13008_2025_166_MOESM1_ESM.docx-0-Significant

Genes (8): E2F7, E2F3, E2F1, E2F4, E2F5, E2F8, E2F2, E2F6
Column: 13008_2025_166_MOESM1_ESM.docx-11-Gene

Paper: PMC12529790
